Paper: PMC8944072
Source: Rummagene, which extracts columns of genes from supplementary tables. Genes are given as human symbols even where the study used another organism, and not in the table's order.

Column: 12931_2022_1963_MOESM6_ESM.xls-COPDMeth_Kegg-Unnamed_4
Caption: can be found in Fig. 3 and 4, as well as in Additional file **6**  Additional file 6: Table S5. The table ontains the results for the enrichment analyses using different sets of genes
Genes (6): DAPK2, CHRM1, PARVA, CAMK2A, PXN, ETS1

Column: 12931_2022_1963_MOESM6_ESM.xls-COPDDE_Kegg-Unnamed_3
Caption: can be found in Fig. 3 and 4, as well as in Additional file **6**  Additional file 6: Table S5. The table ontains the results for the enrichment analyses using different sets of genes
Genes (5): RAP1B, VEGFA, CDC42, EDN1, EDNRB

Column: 12931_2022_1963_MOESM6_ESM.xls-COPDDE2LungMeth_Kegg-Unnamed_4
Caption: can be found in Fig. 3 and 4, as well as in Additional file **6**  Additional file 6: Table S5. The table ontains the results for the enrichment analyses using different sets of genes
Genes (6): VEGFA, PDPK1, ABL1, PPP3CB, HSPA5, HSP90AA1

Column: 12931_2022_1963_MOESM6_ESM.xls-COPDMeth2COPDDE_Kegg-Genes
Caption: can be found in Fig. 3 and 4, as well as in Additional file **6**  Additional file 6: Table S5. The table ontains the results for the enrichment analyses using different sets of genes
Genes (5): SORBS1, EGFR, PARVA, CHRM1, CEBPA

Column: 12931_2022_1963_MOESM6_ESM.xls-COPDDE2COPDMeth_Kegg-Unnamed_3
Caption: can be found in Fig. 3 and 4, as well as in Additional file **6**  Additional file 6: Table S5. The table ontains the results for the enrichment analyses using different sets of genes
Genes (5): VEGFA, CDC42, RAP1B, BCL2, HMGB1

Column: 12931_2022_1963_MOESM6_ESM.xls-COPDDE2COPDMeth_Kegg-Unnamed_4
Caption: can be found in Fig. 3 and 4, as well as in Additional file **6**  Additional file 6: Table S5. The table ontains the results for the enrichment analyses using different sets of genes
Genes (6): TPM3, EDN1, VEGFA, CDC42, HSP90AA1, BCL2

Column: 12931_2022_1963_MOESM8_ESM.xls-Sheet1-GeneName
Caption: Different approaches exist to identify network modules [**8**]  Additional file 8: Table S7. All genes and their degrees which are in one of the three modules. Their degrees in the subnetwork consisting of the three modules, the number of functional and physical edges connected to them and the corresponding p-values
Genes (148): AFAP1, CBR1, EPHB2, RHOB, MS4A1, HSPA5, POU2AF1, NRG2, BPGM, MYRIP, VPS52, POR, HSP90AA1, NUP214, RPSA, ATF7, ELMO1, CIT, EBF1, GAD1, AKAP5, AP2A2, MTA1, RDH10, KIF11, GAK, SUMO2, CDC42, TRIM71, PLA2G7, SPCS2, GRM1, CD24, DLGAP2, VDAC1, ARHGEF17, SERPINE2, TPM3, MATN1, RAB27A, UBE2I, PPIB, ITGA9, DICER1, CAMK2A, OAZ1, BCLAF1, CHRM1, RBM33, ABL1, TRIP6, IL1RN, MKNK1, MCF2L, CBFA2T3, CRADD, CCR5, HDAC3, CYP2S1, TLX1, JAK2, CNRIP1, EPS15, DAPK2, ITGB4, HNRNPA1, GLE1, RAC1, SYNE1, VAV1, BCL2, PPP1R18, RAB8B, RASL12, TAGLN2, CD79A, ZFPM1, SEPTIN6, POLR1H, EDNRB, ETS1, ARNT2, RUNX1T1, PPIA, EDN1, BLK, RNASE1, DNAJB14, PI4K2B, KIFC1, NUP155, FCRL2, FCGR2B, PGGT1B, PLXNB1, PTCD1, ULK2, TMEM176B, S100A10, MAP3K6, BRCA1, DLG2, PRKCH, TRIP13, DNMT3B, SKP2, MDK, EEF1A2, PGK1, PPP3CB, PXN, LAMB2, EGFR, FNTA, AGTR1, LIMS1, SORBS1, SLC25A12, KALRN, RAP1B, SPRY2, EBF3, OBSCN, PTPRK, ERBB2, HMGB1, CEBPA, HSPA13, GAS2, MVP, BCL11A, POLR3K, ACTA1, PDPK1, EEF1B2, UBQLN1, NQO1, RAB34, VEGFA, BCL11B, SPI1, RASD2, MAPK8, DAPK1, NNT, PARVA, PPIL3, PRKAR1B

Column: 12931_2022_1963_MOESM4_ESM.xls-FetalLungMethylationModule-Gene
Caption: Gene Disease Association score can be found in the Table 3 and Additional file **4**  Additional file 4: Table S3. Each list contains the genes within the corresponding module if they can be associated to respiratory diseases according to the database DisGeNet or GWAS study. Genes that can be associated to asthma and/or COPD according to DisGeNet are highlighted in green. Genes that can be associated to COPD according to GWAS are highlighted in yellow. Genes associated with asthma and COPD are highlighted in blue
Genes (26): SPRY2, CCR5, AKAP5, EEF1A2, POR, IL1RN, AGTR1, PPP1R18, MVP, HDAC3, MTA1, GLE1, ARNT2, MAPK8, CBR1, RDH10, MDK, BRCA1, AP2A2, AFAP1, BCL11A, DNMT3B, VAV1, EPS15, ZFPM1, JAK2

Column: 12931_2022_1963_MOESM4_ESM.xls-COPDMethylationModule-Gene
Genes (23): PXN, DICER1, MAP3K6, RUNX1T1, SORBS1, ULK2, RNASE1, DAPK1, ERBB2, ITGA9, ETS1, RHOB, MYRIP, CHRM1, ITGB4, EGFR, DAPK2, PARVA, EPHB2, CEBPA, EBF1, RAB27A, MCF2L

Column: 12931_2022_1963_MOESM4_ESM.xls-COPDExpressionModule-Gene
Genes (40): VDAC1, VEGFA, SERPINE2, HSPA5, OAZ1, NQO1, CD79A, CIT, BLK, FCGR2B, BCL11A, FNTA, PGK1, PLA2G7, RAC1, EDNRB, ABL1, CD24, RASD2, RPSA, TPM3, RAP1B, PGGT1B, PPIA, HSP90AA1, CDC42, GAD1, DLG2, PDPK1, EDN1, TAGLN2, PPIL3, HMGB1, MS4A1, BCLAF1, BCL2, HNRNPA1, ACTA1, UBQLN1, SKP2

Column: 12931_2022_1963_MOESM4_ESM.xls-OverlapLung-Gene
Genes (21): ZFPM1, CHRM1, MCF2L, ANKRD11, AKAP5, EHMT2, MAD1L1, PRDM16, MTNR1A, GABBR1, SLC5A7, KCNJ6, HDAC4, KCNJ5, RBBP8, RUNX3, RUNX1, SKI, RREB1, RGS6, GRM1

Column: 12931_2022_1963_MOESM4_ESM.xls-OverlapCOPD-Gene
Genes (28): PARD6A, GRN, TNPO1, LTBR, IFT52, EEF1A2, RUNX3, SMAD1, PARVA, HDAC4, TRPC6, RUNX1, SGMS1, RPS6KA5, NGFR, PXN, MAP3K6, CHRM1, PRKD2, PARD3, PTPN6, MAGI2, RPS6KA2, SKI, LMNA, RUNX1T1, VAV1, PPP3CA

Column: 12931_2022_1963_MOESM4_ESM.xls-FetalLungMethylationModule_otherDiseases-Gene; 12931_2022_1963_MOESM5_ESM.xls-FetalLungMethylation-Gene
Genes (50): MAPK8, RDH10, NUP214, VAV1, KIFC1, JAK2, MKNK1, EPS15, PPP1R18, PTPRK, POR, CBFA2T3, AP2A2, GAK, DNMT3B, CYP2S1, CRADD, POLR1H, TRIP13, NRG2, AFAP1, MTA1, EEF1A2, BCL11A, BRCA1, IL1RN, SPRY2, CCR5, HDAC3, BCL11B, PRKAR1B, AGTR1, ZFPM1, UBE2I, CBR1, NUP155, TRIP6, CNRIP1, VPS52, ARNT2, GLE1, AKAP5, POLR3K, KIF11, DLGAP2, MDK, OBSCN, SPI1, MVP, GRM1

Column: 12931_2022_1963_MOESM2_ESM.xls-BioGridFetalLungModule-gene
Caption: form significantly connected components in five different PPIs (BioGRID [43], STRING [44], Hint [45], PPI**2**)  Additional file 2: Table S1. PropertiesDifferentPPIs: Properties of the different networks: We list here the properties of the networks we used for our analysis, where the HumanNet-FN was used for the main analysis. The networks are ordered by their size of the largest connected component. Network: Name of the network. Nodes: Number nodes in the network. Edges: Number of edges in the network. LCC Nodes: Number of nodes in the largest connected component of the network. LCC Edges: Number of edges in the largest connected component of the network. Website: website, where we downloaded the network (clickable). ConnectivityModulesInPPIs: Connectivity of modules in other PPIs: Using the genes of fetal lung methylation module and the two COPD modules we evaluatedconnectivity of the modules in the other PPIs. Network: The name ofnetwork. Fetal lung (50): The 50 genes of the fetal lung disease module were used for the analysis. COPD Meth (37): The 37 genes of the COPD methylation module were used for the analysis. COPD DE (64): The 64 genes of the COPD expression module were used for the analysis. LCC: The number of genes in the largest connected component (LCC) given by the genes ofdisease module. z-score: The z-score of the LCC in the network computed using the same number of nodes as in the disease modules randomly chosen from the network, where the degrees of the nodes were preserved. For example in the network BioGrid 32 genes of the fetal lung disease module (of sizeform a LCC. Thus 18 genes are not connected to this component. Note that HumanNet is the network where we computed the original modules
Genes (17): CRADD, IL1RN, DLGAP2, SPRY2, GRM1, RDH10, CYP2S1, POLR3K, POR, PRKAR1B, MKNK1, NRG2, CBR1, EEF1A2, MDK, AKAP5, PTPRK

Column: 12931_2022_1963_MOESM2_ESM.xls-BioGridCOPDMethylationModule-gene
Genes (16): EPHB2, MYRIP, CHRM1, RHOB, ATF7, RUNX1T1, DAPK2, RASL12, MCF2L, PLXNB1, ARHGEF17, RNASE1, KALRN, MATN1, PXN, ITGA9

Column: 12931_2022_1963_MOESM2_ESM.xls-BioGridCOPDExpressionModule-gene
Genes (17): TRIM71, EBF3, CEBPA, PARVA, RAB27A, EBF1, ULK2, DAPK1, MAP3K6, RAB34, DICER1, RAB8B, TLX1, PRKCH, LAMB2, SORBS1, ETS1

Column: 12931_2022_1963_MOESM2_ESM.xls-BioPlexFetalLungModule-gene
Genes (38): CBR1, EPS15, POLR3K, MKNK1, BRCA1, EEF1A2, CBFA2T3, AFAP1, NUP214, PPP1R18, AP2A2, OBSCN, CNRIP1, KIF11, MAPK8, GAK, TRIP13, PRKAR1B, ARNT2, ZFPM1, GLE1, PTPRK, MVP, MDK, TRIP6, IL1RN, VPS52, POR, NUP155, HDAC3, KIFC1, CYP2S1, DNMT3B, AKAP5, AGTR1, SPRY2, VAV1, UBE2I

Column: 12931_2022_1963_MOESM2_ESM.xls-BioPlexCOPDMethylationModule-gene
Genes (23): DICER1, PLXNB1, ITGA9, TRIM71, PRKCH, CEBPA, EBF3, DAPK1, MATN1, EGFR, RAB27A, MAP3K6, LAMB2, RAB8B, EPHB2, CAMK2A, ERBB2, RNASE1, RUNX1T1, PXN, ATF7, PARVA, RAB34

Column: 12931_2022_1963_MOESM2_ESM.xls-HINTFetalLungModule-gene
Genes (28): AGTR1, SPRY2, DLGAP2, EEF1A2, MTA1, MKNK1, EPS15, PTPRK, AP2A2, CCR5, AKAP5, RDH10, GRM1, CRADD, CBR1, IL1RN, AFAP1, KIF11, GAK, ZFPM1, BCL11B, POLR3K, CYP2S1, CBFA2T3, POR, KIFC1, MDK, HDAC3

Column: 12931_2022_1963_MOESM2_ESM.xls-HINTCOPDMethylationModule-gene
Genes (30): RNASE1, PRKCH, ULK2, RASL12, ATF7, ITGA9, RAB8B, CEBPA, ARHGEF17, DICER1, TLX1, ETS1, LAMB2, MAP3K6, CAMK2A, EPHB2, EBF3, RUNX1T1, DAPK1, EBF1, MATN1, MYRIP, RHOB, KALRN, RAB34, RAB27A, TRIM71, MCF2L, DAPK2, CHRM1

Column: 12931_2022_1963_MOESM2_ESM.xls-PPI2016FetalLungModule-gene
Genes (22): DLGAP2, OBSCN, POR, NUP214, CBR1, CYP2S1, GRM1, RDH10, GAK, MVP, AKAP5, PTPRK, KIFC1, CRADD, AP2A2, VPS52, AFAP1, NRG2, IL1RN, POLR3K, ARNT2, EPS15

Column: 12931_2022_1963_MOESM2_ESM.xls-PPI2016COPDMethylationModule-gene
Genes (23): MATN1, MCF2L, ARHGEF17, EBF3, PRKCH, RASL12, RHOB, RNASE1, EBF1, EPHB2, KALRN, CHRM1, CEBPA, ULK2, ATF7, DAPK1, DICER1, MYRIP, RAB34, RAB27A, TRIM71, LAMB2, MAP3K6

Column: 12931_2022_1963_MOESM5_ESM.xls-COPDMethylation-Gene
Caption: number of edges connecting these modules is higher than expected by chance (p-value < 1e−0**5**)  Additional file 5: Table S4. The table contains the genes of each module and their p-values as well as fold changes from the data sets when available
Genes (37): DAPK2, RASL12, TLX1, PXN, RNASE1, RAB27A, DAPK1, MATN1, PRKCH, PLXNB1, CAMK2A, EPHB2, ARHGEF17, DICER1, RAB8B, CHRM1, RUNX1T1, CEBPA, EBF3, ETS1, MCF2L, ATF7, ITGA9, PARVA, ERBB2, EGFR, MAP3K6, EBF1, TRIM71, MYRIP, RAB34, KALRN, RHOB, ITGB4, LAMB2, SORBS1, ULK2

Column: 12931_2022_1963_MOESM5_ESM.xls-COPDExpression-Gene
Genes (62): TPM3, BCL11A, RPSA, EDNRB, FCGR2B, S100A10, DLG2, UBQLN1, BCL2, CDC42, SYNE1, PLA2G7, RBM33, POU2AF1, HNRNPA1, FNTA, HSPA5, TAGLN2, VDAC1, SERPINE2, ACTA1, CIT, PDPK1, GAS2, GAD1, BCLAF1, FCRL2, SUMO2, NQO1, PPP3CB, EEF1B2, HSPA13, BPGM, LIMS1, OAZ1, CD79A, RAC1, PGGT1B, DNAJB14, SEPTIN6, BLK, PGK1, HSP90AA1, PPIA, EDN1, RAP1B, TMEM176B, PPIB, ABL1, SLC25A12, RASD2, ELMO1, SPCS2, PTCD1, PI4K2B, VEGFA, SKP2, NNT, PPIL3, HMGB1, CD24, MS4A1

Column: 12931_2022_1963_MOESM5_ESM.xls-OverlapGenes_pvalueFromCOPDMethylation-NRXN3
Genes (49): RPS6KA5, SHANK2, AMOTL2, MAGI2, KNDC1, TRPC6, PXN, MAP3K6, NEK3, TRADD, PARD6A, RPS6KA2, NGFR, LTBR, SGMS2, RPS18, HDAC4, SMAD1, DTX1, SKI, RASL12, LMNA, PTPN6, PPP3CA, PRKAR1B, EEF1A2, GRN, SGMS1, VAV1, PRKD2, PCLO, CHRM1, CCDC88C, RUNX1, PIH1D1, RUNX1T1, PARD3, AMOTL1, IFT52, RAB8B, PRKCH, TEAD3, PARVA, TRAF5, MYOZ3, RUNX3, TNPO1, LAMA4, NCOR2

Column: 12931_2022_1963_MOESM5_ESM.xls-OverlapGenes_pvalueFromFetalLungMethylation-SLC5A7
Genes (34): TSPOAP1, LAMA4, EHMT2, ANKRD11, KCNJ5, ZFPM1, KNDC1, CBLN4, KCNJ6, SHANK2, GNB1, SLC5A11, GABBR1, RBBP8, MYO1G, RUNX1, MCF2L, SKI, MTNR1A, RUNX3, RGS6, CHRM1, AKAP5, NCOR2, PRDM16, ZFPM2, CTBP2, NRXN3, PRKAR1B, GPR39, SVIL, HDAC4, RREB1, GRM1
